Paper: PMC9989205
Source: Rummagene, which extracts columns of genes from supplementary tables. Genes are given as human symbols even where the study used another organism, and not in the table's order.

Column: fped-11-1062144.nxml--Cytokines
Caption: aqueous humor samples are presented as the median and 25th to 75th interquartile range (**Table 4**)  Median and 25th to 75th interquartile range of the concentrations of cytokines in the aqueous humor samples collected at the primary surgeryIL-6IL-10IL-15TNF-αIFN-γMCP-1IP-10G-CSFFGF-2PDGF-AAVEGFEGFTGF-β1TGF-β2TGF-β3
Genes (8): IL6, CCL2, FGF2, EGF, IL10, VEGFA, CXCL10, IL15
